Paper: PMC4114053
Source: Rummagene, which extracts columns of genes from supplementary tables. Genes are given as human symbols even where the study used another organism, and not in the table's order.

Column: apem-19-57.pdf-2-Gene
Genes (9): ABCC8, GCK, GLUD1, HADH, HNF1A, HNF4A, KCNJ11, SLC16A1, UCP2
